Paper: PMC13597427
Gene lists read by software from the paper's tables and supplementary files (Rummagene). Names were converted to human gene symbols, whatever the organism studied; row order is not kept.

Column: Table1.xlsx-FovsVehicle_deg_all-gene_id
Genes (494): A2M A4GALT ABCC1 ABHD12 ACADVL ACE ACP2 ACSL1 ACVRL1 ADAMDEC1 ADAMTS14 ADAP2 ADM ADORA3 AFDN AGTRAP AHRR AK4 AK8 AKT1S1 ALAS1 ALDH1A1 AMPD3 ANXA2 APOL3 AQP3 ARHGAP10 ARHGAP31 ARRDC2 ASB9 ASRGL1 ATF3 ATF5 ATOX1 ATP6V1B2 ATP6V1C1 ATP6V1H AXL B4GALT5 BCL3 BCL9L BHLHE41 BIRC3 BMAL2 C1QC C1S C2CD2 C3AR1 CALM3 CAPG CBLN3 CCL2 CD14 CD163 CD180 CD24 CD276 CD36 CD4 CD81 CD82 CD86 CD9 CEBPD CES1 CFD CFP CHRNA6 CLDND1 CLEC12A CLEC4E CLIC4 CMKLR1 CNRIP1 COL23A1 COL4A2 COL8A2 COLEC12 CPVL CRIM1 CRTAP CSF1 CSF3R CST3 CSTB CTSH CTSZ CTTNBP2 CXCL8 CXCR3 CYB561A3 CYB5A CYBB CYBRD1 CYC1 CYP1B1 CYP27A1 DAB2 DAGLA DAPK1 DBI DBP DCSTAMP DDB1 DHRS3 DHRS9 DMXL2 DOCK4 DPP9 DPYSL2 DPYSL3 DRAM1 DUSP10 DUSP3 DUSP4 DYSF EGR1 EGR2 EML4 ENO1 ENPP2 EOMES EPHA1 EPS8 ESYT1 ETV5 F13A1 F2RL3 FABP4 FAM13A FAM20C FBP1 FBXO6 FCER1A FCGBP FCGR2A FCGR3A FFAR2 FGL2 FGR FKBP2 FLI1 FLRT2 FLVCR2 FOLR2 FRY FSCN1 FTH1 FUCA1 FZD7 G0S2 GADD45G GAPT GAS6 GAS7 GASK1B GCNT1 GGTA1 GK GLA GM2A GPBAR1 GPR137 GPR34 GPR35 GPR68 GPR84 GPRC5B GPX4 GRINA GRN GSAP GSDME GSN GUCY1B1 H1-0 HAMP HAPLN3 HCK HGF HGSNAT HIC1 HK2 HLA-DPA1 HLA-DPB1 HMOX1 HPSE HSPB1 HTRA4 ICAM1 IER3 IER5 IFI6 IFITM3 IFNGR2 IGF1 IGFBP4 IGSF6 IKBKE IL18BP IL1B IL1RN IL27RA IL2RB IL2RG IL4I1 IQSEC1 IRAK3 ISM1 ITGAL ITM2C ITSN1 JAK3 KCNJ10 KCNJ5 KCNQ1 KCP KCTD12 KIAA0930 KIF17 KIF21B KLF2 KLHL5 KLK4 KLRK1 KMO KYNU LACC1 LAMP1 LGALS3 LGALS3BP LHFPL2 LILRB1 LILRB4 LILRB5 LIMS1 LIPA LMNA LMNB1 LMO2 LPL LRP1 LRRN3 LTA4H LTB LYN LYPD5 MAF MAP1LC3A MAP1LC3C MCOLN2 MEF2C MGAT5B MGLL MGST1 MMP14 MMP19 MMP2 MMP25 MMP9 MN1 MNDA MNMIP1 MNT MPEG1 MRAS MREG MRPL14 MS4A4A MS4A4E MS4A6A MSANTD3 MSC MSR1 MTSS1 MYDGF MYO7A MYOF NCEH1 NCF1 NCF2 NEK6 NELL2 NFE2L2 NFE2L3 NFKB1 NFKB2 NFKBIA NFKBIE NFKBIZ NID1 NINJ1 NLN NLRP3 NOTCH1 NPC2 NQO1 NR1H3 NRG1 NSG1 NUCB2 OASL OLFM1 OLFML3 OLIG1 OPTN OSGIN1 PARP12 PARVB PDE4DIP PDXK PEA15 PECAM1 PEG3 PGD PHF19 PHLDA1 PHYH PID1 PKM PLA2G4C PLA2G7 PLAU PLAUR PLD4 PLIN2 PLPP3 PLXDC2 PLXNA1 PMEPA1 PPIF PRAG1 PRDX1 PRKCD PRMT2IP PRUNE2 PRXL2B PSEN2 PSTPIP2 PTAFR PTGIR PTPRE PTPRO PYGL QPCT RAB20 RAP2B RASAL1 RASSF4 RB1 RBM12 RDX RELB RGPD5 RGS18 RHBDF2 RHOB RHOBTB1 RNASE1 RNASE6 RNF144B RTN1 RXRA S100A12 S100A4 S100A8 S100A9 S100Z S1PR1 SAMTOR SAT1 SCAMP5 SCN1B SDC3 SDC4 SDS SEC22B SECTM1 SELENOP SELPLG SEMA4A SEMA6B SERPINE1 SERPINF1 SERPING1 SGMS1 SGTB SH3PXD2B SIGLEC1 SIGLEC10 SIGLEC6 SIRPA SLAMF7 SLAMF8 SLC10A3 SLC15A3 SLC17A9 SLC18B1 SLC1A3 SLC25A40 SLC2A6 SLC30A1 SLC37A2 SLC40A1 SLC41A2 SLC43A3 SLC7A1 SLC7A11 SLC7A8 SLCO4C1 SMAD3 SMAD6 SMIM23 SNX29 SPARC SPHK1 SPI1 SPINK1 SPMIP1 SPPL2A SPRED1 SQSTM1 SRC SRPK2 ST8SIA4 STARD10 STEAP3 STEAP4 SUSD1 SVIL SYT1 TAFA4 TAGLN2 TALDO1 TBC1D17 TDRD6 TENT5A TFEB TFRC TGFBI TGM5 THBS1 TIFAB TIPARP TIPE1 TLR4 TLR7 TMEM138 TMEM176A TMEM176B TMEM37 TMT1A TNFAIP3 TNFRSF21 TNFRSF25 TNFRSF4 TNFRSF9 TNFSF10 TNIP1 TNIP3 TNS3 TOR3A TPRA1 TRAF1 TRAF2 TRAF3 TRIP10 TRPM2 TSKU TSPOAP1 TTLL4 TUBA1C TUBB6 TXN TXNIP TXNRD1 UGCG VASH1 VCAN VPS37C VSIG4 VSIR WNK4 ZBTB25 ZC3H12A ZC3H12C ZC3H12D ZFP36 ZMIZ2 ZNF267 ZNF467 ZNF683 ZNF703 ZSWIM6

Column: Table1.xlsx-FovsVehicle_deg_all-gene_name
Genes (496): A2M A4GALT ABCC1 ABHD12 ACADVL ACE ACP2 ACSL1 ACVRL1 ADAMDEC1 ADAMTS14 ADAP2 ADM ADORA3 AFDN AGTRAP AHRR AK4 AK8 AKT1S1 ALAS1 ALDH1A1 AMPD3 ANXA2 APOL3 AQP3 ARHGAP10 ARHGAP31 ARRDC2 ASB9 ASRGL1 ATF3 ATF5 ATOX1 ATP6V1B2 ATP6V1C1 ATP6V1H AXL B4GALT5 BCL3 BCL9L BHLHE41 BIRC3 BMAL2 C1QC C1S C2CD2 C3AR1 CALM3 CAPG CBLN3 CCL2 CD14 CD163 CD180 CD24 CD276 CD36 CD4 CD81 CD82 CD86 CD9 CEBPD CES1 CFD CFP CHRNA6 CLDND1 CLEC12A CLEC4E CLIC4 CMKLR1 CNRIP1 COL23A1 COL4A2 COL8A2 COLEC12 CPVL CRIM1 CRTAP CSF1 CSF3R CST3 CSTB CTSH CTSZ CTTNBP2 CXCL8 CXCR3 CYB561A3 CYB5A CYBB CYBRD1 CYC1 CYP1B1 CYP27A1 DAB2 DAGLA DAPK1 DBI DBP DCSTAMP DDB1 DHRS3 DHRS9 DMXL2 DOCK4 DPP9 DPYSL2 DPYSL3 DRAM1 DUSP10 DUSP3 DUSP4 DYSF EGR1 EGR2 EML4 ENO1 ENPP2 EOMES EPHA1 EPS8 ESYT1 ETV5 F13A1 F2RL3 FABP4 FAM13A FAM20C FBP1 FBXO6 FCER1A FCGBP FCGR2A FCGR2C FCGR3A FFAR2 FGL2 FGR FKBP2 FLI1 FLRT2 FLVCR2 FOLR2 FRY FSCN1 FTH1 FUCA1 FZD7 G0S2 GADD45G GAPT GAS6 GAS7 GASK1B GCNT1 GGTA1 GK GLA GM2A GPBAR1 GPR137 GPR34 GPR35 GPR68 GPR84 GPRC5B GPX4 GRINA GRN GSAP GSDME GSN GUCY1B1 H1-0 HAMP HAPLN3 HCK HGF HGSNAT HIC1 HK2 HLA-DPA1 HLA-DPB1 HMOX1 HPSE HSPB1 HTRA4 ICAM1 IER3 IER5 IFI6 IFITM3 IFNGR2 IGF1 IGFBP4 IGSF6 IKBKE IL18BP IL1B IL1RN IL27RA IL2RB IL2RG IL4I1 IQSEC1 IRAK3 ISM1 ITGAL ITM2C ITSN1 JAK3 KCNJ10 KCNJ5 KCNQ1 KCP KCTD12 KIAA0930 KIF17 KIF21B KLF2 KLHL5 KLK4 KLRK1 KMO KYNU LACC1 LAMP1 LGALS3 LGALS3BP LHFPL2 LILRB1 LILRB4 LILRB5 LIMS1 LIPA LMNA LMNB1 LMO2 LPL LRP1 LRRN3 LTA4H LTB LYN LYPD5 MAF MAP1LC3A MAP1LC3C MCOLN2 MEF2C MGAT5B MGLL MGST1 MMP14 MMP19 MMP2 MMP25 MMP9 MN1 MNDA MNMIP1 MNT MPEG1 MRAS MREG MRPL14 MS4A4A MS4A4E MS4A6A MSANTD3 MSC MSR1 MTSS1 MYDGF MYO7A MYOF NCEH1 NCF1 NCF2 NEK6 NELL2 NFE2L2 NFE2L3 NFKB1 NFKB2 NFKBIA NFKBIE NFKBIZ NID1 NINJ1 NLN NLRP3 NOTCH1 NPC2 NQO1 NR1H3 NRG1 NSG1 NUCB2 OASL OLFM1 OLFML3 OLIG1 OPTN OSGIN1 PARP12 PARVB PDE4DIP PDXK PEA15 PECAM1 PEG3 PGD PHF19 PHLDA1 PHYH PID1 PKM PLA2G4C PLA2G7 PLAU PLAUR PLD4 PLIN2 PLPP3 PLXDC2 PLXNA1 PMEPA1 PPIF PRAG1 PRDX1 PRKCD PRMT2IP PRUNE2 PRXL2B PSEN2 PSTPIP2 PTAFR PTGIR PTPRE PTPRO PYGL QPCT RAB20 RAP2B RASAL1 RASSF4 RB1 RBM12 RDX RELB RGPD5 RGS18 RHBDF2 RHOB RHOBTB1 RNASE1 RNASE6 RNF144B RTN1 RXRA S100A12 S100A4 S100A8 S100A9 S100Z S1PR1 SAMTOR SAT1 SCAMP5 SCN1B SDC3 SDC4 SDS SEC22B SECTM1 SELENOP SELPLG SEMA4A SEMA6B SERPINE1 SERPINF1 SERPING1 SGMS1 SGTB SH3PXD2B SIGLEC1 SIGLEC10 SIGLEC6 SIRPA SLAMF7 SLAMF8 SLC10A3 SLC15A3 SLC17A9 SLC18B1 SLC1A3 SLC25A40 SLC2A6 SLC30A1 SLC37A2 SLC40A1 SLC41A2 SLC43A3 SLC7A1 SLC7A11 SLC7A8 SLCO4C1 SMAD3 SMAD6 SMIM23 SNX29 SOD2 SPARC SPHK1 SPI1 SPINK1 SPMIP1 SPPL2A SPRED1 SQSTM1 SRC SRPK2 ST8SIA4 STARD10 STEAP3 STEAP4 SUSD1 SVIL SYT1 TAFA4 TAGLN2 TALDO1 TBC1D17 TDRD6 TENT5A TFEB TFRC TGFBI TGM5 THBS1 TIFAB TIPARP TIPE1 TLR4 TLR7 TMEM138 TMEM176A TMEM176B TMEM37 TMT1A TNFAIP3 TNFRSF21 TNFRSF25 TNFRSF4 TNFRSF9 TNFSF10 TNIP1 TNIP3 TNS3 TOR3A TPRA1 TRAF1 TRAF2 TRAF3 TRIP10 TRPM2 TSKU TSPOAP1 TTLL4 TUBA1C TUBB6 TXN TXNIP TXNRD1 UGCG VASH1 VCAN VPS37C VSIG4 VSIR WNK4 ZBTB25 ZC3H12A ZC3H12C ZC3H12D ZFP36 ZMIZ2 ZNF267 ZNF467 ZNF683 ZNF703 ZSWIM6

Column: Table2.xlsx-FoLPSvsVehicleLPS_deg_all-gene_id
Genes (555): A2M AARS1 ABHD12 ABTB1 ABTB2 ACADVL ACHE ACO1 ACP5 ACSL1 ACTB ACTG1 ADAM19 ADAM28 ADAM8 ADAMTS10 ADAMTS7 ADAP2 ADARB2 ADGRE5 ADM ADM2 AGAP3 AHRR AK4 AKNA AKR1B1 AKR1C1 AKT3 ALPK1 AMPD3 ANXA2 ANXA5 AOX1 APLP2 APOBEC3C APOC1 APOE APOL3 APP ARAP3 ARHGEF40 ARMC9 ARMCX5 ARRDC4 ASAH1 ASAP1 ATF3 ATP13A3 ATP6AP1 ATP6V0A1 ATP6V1B2 ATP6V1H ATRIP BACH1 BCL3 BHLHE41 BIRC6 BMF BRI3 BTBD19 C1QTNF6 C3 C5AR1 C5AR2 C9orf43 CALU CAMSAP2 CAPG CARD9 CARS1 CBX7 CCDC88B CCL13 CCL18 CCL19 CCL2 CCL24 CCL5 CCL7 CCL8 CCND2 CCR1 CCR5 CD2 CD300A CD300LB CD300LF CD38 CD59 CD63 CD69 CD7 CD81 CDA CDC42BPB CDC42EP1 CEBPA CEBPB CES1 CFL1 CHI3L1 CIMAP1B CKB CLDN23 CLEC10A CLEC4A CLEC5A CLEC7A CLK1 CLN8 CLPP CNFN COL11A2 COLEC12 COLGALT1 CORIN CORO1A CORO1C CORO2B COXFA4L2 COXFA4L3 CPED1 CPT1A CRB1 CRIM1 CRIP1 CRYBA1 CSF1R CST7 CSTB CTSB CTSC CTSL CTSS CTSW CTTNBP2 CX3CR1 CXCL1 CXCL10 CXCL13 CXCL16 CXCL3 CXCL5 CXCL8 CYB561A3 CYBB CYFIP1 CYP1B1 CYP27A1 CYP27B1 DAB2 DAGLA DBN1 DCSTAMP DOCK5 DPYSL2 DPYSL3 DTX1 DTX4 DUSP6 EBI3 EGLN2 EGR1 EGR2 ELL2 EMILIN1 EMP1 EPB41L3 EPHB1 EPHB2 EREG ETS2 ETV7 EXOC3L4 FAM20C FAS FCGRT FCMR FGR FLVCR2 FNIP2 FOS FSCN1 FTL FUCA1 FZD7 G6PD GADD45B GADD45G GAL3ST4 GALK1 GARS1 GAS2L1 GASK1B GATA2 GBP5 GK GLA GLRX GLUL GM2A GNA15 GNAI3 GNLY GOLIM4 GPC2 GPNMB GPR34 GPR68 GPRIN3 GSAP GSC GSDME GSN GSR GZMA GZMB GZMM H2BC21 H4C3 HAGHL HBEGF HDGF HEBP1 HEXB HIF1A HK2 HK3 HS3ST1 HSD11B1 HSPA1A IARS1 ID2 IER2 IFITM1 IFITM2 IFNAR1 IFNGR1 IGF2R IGSF6 IL12RB1 IL18 IL18R1 IL18RAP IL1A IL1B IL1RN IL3RA INAFM2 INHBA INSYN2B IRF5 ITGAX ITGB2 ITGB5 JCHAIN JUNB KCNJ13 KCNN4 KCNS1 KCP KCTD12 KCTD7 KDM7A KIAA0930 KIF13A KIF21B KIT KLF7 KLF9 KLHDC7B KLHL24 KLRD1 LACC1 LACTB LAG3 LAMA3 LAMP1 LAMP2 LAMP3 LAMP5 LAPTM4A LAT2 LDHA LGALS2 LGALS3 LGMN LILRB1 LILRB2 LIMS1 LMNA LPAR6 LPL LRP1 LRP3 LRP5 LTA LTA4H LUZP1 LYN LYST MACROH2A1 MAFG MARS1 MCOLN1 MEGF6 MERTK MFGE8 MFSD12 MFSD2A MID1IP1 MITF MMP19 MMP2 MMP28 MMP7 MMP9 MPEG1 MPP1 MPZL1 MRAS MRC1 MREG MS4A7 MTHFD1L MXD1 MYCL MYO1E NADK NAGK NAV1 NBPF8 NCEH1 NCF2 NCOA4 NCS1 NDRG1 NEDD9 NEK6 NFKB2 NIBAN2 NINJ1 NKG7 NLRC3 NLRP1 NOG NOTCH3 NPC2 NQO1 NRG1 NRP1 NRROS NRTN NSMF NUPR1 OAZ2 OLFML2B OLIG1 OLIG2 OTUD1 P2RY6 PCMTD2 PDE4DIP PDK4 PDPN PDXK PFKFB3 PGD PHGDH PI4K2A PIK3AP1 PIK3C2B PIK3IP1 PIK3R5 PIM2 PKP4 PLA2G7 PLAU PLAUR PLD3 PLEK PLEKHG2 PLEKHO1 PLIN2 PLN PLPP3 PLXDC2 PMAIP1 PMEPA1 PMP22 PNKD PPA1 PPP1R15A PRAM1 PRDX1 PRF1 PRMT1 PRR33 PSAT1 PSD4 PSMB8 PSME1 PSME2 PTAFR PTGR1 PTPN12 PTPRE PWWP3A PXDC1 PYGL RAB1A RAB20 RAB31 RAB42 RAB7B RABEP2 RAC2 RASAL1 RASAL2 RBM47 RCBTB2 RECK REEP4 RELB RGS1 RGS16 RILP RIPOR3 RIT1 RNASE1 RNF13 RNF130 RNF135 RNF43 RPL30 RSRP1 RTN1 RUFY4 RUNX3 RXRA S1PR1 SCARB2 SCARF1 SDC2 SDC4 SDCBP SEC22B SEMA4C SEMA6B SERPINB2 SERPINE1 SGK1 SH2D2A SH3PXD2B SHTN1 SIAH3 SIGLEC15 SIT1 SLAMF1 SLAMF8 SLC11A1 SLC15A3 SLC16A3 SLC16A6 SLC1A2 SLC23A2 SLC24A4 SLC25A13 SLC25A53 SLC29A3 SLC36A1 SLC44A1 SLC6A9 SLC7A1 SLC7A11 SLC7A5 SLC7A8 SLCO2B1 SLCO5A1 SMIM23 SMIM3 SMOX SOCS1 SOCS2 SOCS3 SORT1 SPARC SPP1 SPRED1 SQOR SQSTM1 SREBF1 SRSF5 ST3GAL1 STAB1 STAG3 STOM STON2 SUSD6 TALDO1 TAP1 TARS1 TBC1D2 TBXAS1 TDP2 TDRD6 THBS1 TIFA TIMP2 TIPARP TIPE3 TKT TLR5 TMBIM1 TMCC2 TMEM119 TMEM123 TMEM138 TMEM144 TMEM38B TMEM51 TNFSF10 TNIP3 TNS1 TNS3 TOM1 TPCN1 TPP1 TPRA1 TPRG1 TSEN15 TSKU TTN TXN TXNRD1 UNC119 UNC93B1 UNK VAT1 VDR VNN1 VPS13C WNT5A XYLT1 YARS1 YPEL2 YWHAG ZBTB20 ZCCHC18 ZFAT ZFHX3 ZFYVE16 ZMIZ1 ZMYND15

Column: Table2.xlsx-FoLPSvsVehicleLPS_deg_all-gene_name
Genes (553): A2M AARS1 ABHD12 ABTB1 ABTB2 ACADVL ACHE ACO1 ACP5 ACSL1 ACTB ACTG1 ADAM19 ADAM28 ADAM8 ADAMTS10 ADAMTS7 ADAP2 ADARB2 ADGRE5 ADM ADM2 AGAP3 AHRR AK4 AKNA AKR1B1 AKR1C1 AKT3 ALPK1 AMPD3 ANXA2 ANXA5 AOX1 APLP2 APOBEC3C APOC1 APOE APOL3 APP ARAP3 ARHGEF40 ARMC9 ARMCX5 ARRDC4 ASAH1 ASAP1 ATF3 ATP13A3 ATP6AP1 ATP6V0A1 ATP6V1B2 ATP6V1H ATRIP BACH1 BCL3 BHLHE41 BIRC6 BMF BRI3 BTBD19 C1QTNF6 C3 C5AR1 C5AR2 C9orf43 CALU CAMSAP2 CAPG CARD9 CARS1 CBX7 CCDC88B CCL13 CCL18 CCL19 CCL2 CCL24 CCL5 CCL7 CCL8 CCND2 CCR1 CCR5 CD2 CD300A CD300LB CD300LF CD38 CD59 CD63 CD69 CD7 CD81 CDA CDC42BPB CDC42EP1 CEBPA CEBPB CES1 CFL1 CHI3L1 CIMAP1B CKB CLDN23 CLEC10A CLEC4A CLEC5A CLEC7A CLK1 CLN8 CLPP CNFN COL11A2 COLEC12 COLGALT1 CORIN CORO1A CORO1C CORO2B COXFA4L2 COXFA4L3 CPED1 CPT1A CRB1 CRIM1 CRIP1 CRYBA1 CSF1R CST7 CSTB CTSB CTSC CTSL CTSS CTSW CTTNBP2 CX3CR1 CXCL1 CXCL10 CXCL13 CXCL16 CXCL3 CXCL5 CXCL8 CYB561A3 CYBB CYFIP1 CYP1B1 CYP27A1 CYP27B1 DAB2 DAGLA DBN1 DCSTAMP DOCK5 DPYSL2 DPYSL3 DTX1 DTX4 DUSP6 EBI3 EGLN2 EGR1 EGR2 ELL2 EMILIN1 EMP1 EPB41L3 EPHB1 EPHB2 EREG ETS2 ETV7 EXOC3L4 FAM20C FAS FCGRT FCMR FGR FLVCR2 FNIP2 FOS FSCN1 FTL FUCA1 FZD7 G6PD GADD45B GADD45G GAL3ST4 GALK1 GAS2L1 GASK1B GATA2 GBP5 GK GLA GLRX GLUL GM2A GNA15 GNAI3 GNLY GOLIM4 GPC2 GPNMB GPR34 GPR68 GPRIN3 GSAP GSC GSDME GSN GSR GZMA GZMB GZMM H2BC21 H4C3 HAGHL HBEGF HDGF HEBP1 HEXB HIF1A HK2 HK3 HS3ST1 HSD11B1 HSPA1A IARS1 ID2 IER2 IFITM1 IFITM2 IFNAR1 IFNGR1 IGF2R IGSF6 IL12RB1 IL18 IL18R1 IL18RAP IL1A IL1B IL1RN IL3RA INAFM2 INHBA INSYN2B IRF5 ITGAX ITGB2 ITGB5 JCHAIN JUNB KCNJ13 KCNN4 KCNS1 KCP KCTD12 KCTD7 KDM7A KIAA0930 KIF13A KIF21B KIT KLF7 KLF9 KLHDC7B KLHL24 KLRD1 LACC1 LACTB LAG3 LAMA3 LAMP1 LAMP2 LAMP3 LAMP5 LAPTM4A LAT2 LDHA LGALS2 LGALS3 LGMN LILRB1 LILRB2 LIMS1 LMNA LPAR6 LPL LRP1 LRP3 LRP5 LTA LTA4H LUZP1 LYN LYST MACROH2A1 MAFG MCOLN1 MEGF6 MERTK MFGE8 MFSD12 MFSD2A MID1IP1 MITF MMP19 MMP2 MMP28 MMP7 MMP9 MPEG1 MPP1 MPZL1 MRAS MRC1 MREG MS4A7 MT-ND3 MTHFD1L MXD1 MYCL MYO1E NADK NAGK NAV1 NBPF8 NCEH1 NCF2 NCOA4 NCS1 NDRG1 NEDD9 NEK6 NFKB2 NIBAN2 NINJ1 NKG7 NLRC3 NLRP1 NOG NOTCH3 NPC2 NQO1 NRG1 NRP1 NRROS NRTN NSMF NUPR1 OAZ2 OLFML2B OLIG1 OLIG2 OTUD1 P2RY6 PCMTD2 PDE4DIP PDK4 PDPN PDXK PFKFB3 PGD PHGDH PI4K2A PIK3AP1 PIK3C2B PIK3IP1 PIK3R5 PIM2 PKP4 PLA2G7 PLAU PLAUR PLD3 PLEK PLEKHG2 PLEKHO1 PLIN2 PLN PLPP3 PLXDC2 PMAIP1 PMEPA1 PMP22 PNKD PPA1 PPP1R15A PRAM1 PRDX1 PRF1 PRMT1 PRR33 PSAT1 PSD4 PSMB8 PSME1 PSME2 PTAFR PTGR1 PTPN12 PTPRE PXDC1 PYGL RAB1A RAB20 RAB31 RAB42 RAB7B RABEP2 RAC2 RASAL1 RASAL2 RBM47 RCBTB2 RECK REEP4 RELB RGS1 RGS16 RILP RIPOR3 RIT1 RNASE1 RNF13 RNF130 RNF135 RNF43 RPL30 RSRP1 RTN1 RUFY4 RUNX3 RXRA S1PR1 SCARB2 SCARF1 SDC2 SDC4 SDCBP SEC22B SEMA4C SEMA6B SERPINB2 SERPINE1 SGK1 SH2D2A SH3PXD2B SHTN1 SIAH3 SIGLEC15 SIT1 SLAMF1 SLAMF8 SLC11A1 SLC15A3 SLC16A3 SLC16A6 SLC1A2 SLC23A2 SLC24A4 SLC25A13 SLC25A53 SLC29A3 SLC36A1 SLC44A1 SLC6A9 SLC7A1 SLC7A11 SLC7A5 SLC7A8 SLCO2B1 SLCO5A1 SMIM23 SMIM3 SMOX SOCS1 SOCS2 SOCS3 SORT1 SPARC SPP1 SPRED1 SQOR SQSTM1 SREBF1 SRSF5 ST3GAL1 STAB1 STAG3 STOM STON2 SUSD6 TALDO1 TAP1 TARS1 TBC1D2 TBXAS1 TDP2 TDRD6 THBS1 TIFA TIMP2 TIPARP TIPE3 TKT TLR5 TMBIM1 TMCC2 TMEM119 TMEM123 TMEM138 TMEM144 TMEM38B TMEM51 TNFSF10 TNIP3 TNS1 TNS3 TOM1 TPCN1 TPP1 TPRA1 TPRG1 TSEN15 TSKU TTN TXN TXNRD1 UNC119 UNC93B1 UNK VAT1 VDR VNN1 VPS13C WNT5A XYLT1 YARS1 YPEL2 YWHAG ZBTB20 ZCCHC18 ZFAT ZFHX3 ZFYVE16 ZMIZ1 ZMYND15

Column: Table3.xlsx-Sheet1-Gene_ID
Genes (258): A2M A4GALT ABCC1 ABHD12 ADAP2 ADM ADORA3 AFDN AMPD3 ANXA2 ARHGAP31 ASB9 ATF5 ATOX1 AXL BCL3 BCL9L BIRC3 C1QC C1S C3AR1 CALM3 CAPG CCL2 CD14 CD163 CD180 CD24 CD276 CD36 CD4 CD81 CD82 CD86 CD9 CEBPD CFD CFP CLEC12A CLEC4E CMKLR1 COLEC12 CSF1 CSF3R CST3 CSTB CTSH CTSZ CXCL8 CXCR3 CYBB DAB2 DAPK1 DCSTAMP DPP9 DRAM1 DUSP10 DUSP3 EGR1 ENO1 EOMES EPHA1 EPS8 ETV5 F2RL3 FAM20C FBXO6 FCER1A FCGR2A FCGR3A FFAR2 FGL2 FGR FKBP2 FSCN1 FUCA1 GADD45G GAPT GAS6 GCNT1 GLA GM2A GPBAR1 GPR34 GPR35 GPR84 GPX4 GRN GSDME GSN HCK HGF HLA-DPA1 HLA-DPB1 HMOX1 HPSE ICAM1 IER3 IER5 IFI6 IFITM3 IFNGR2 IGF1 IGSF6 IKBKE IL18BP IL1B IL1RN IL27RA IL2RB IL2RG IL4I1 IRAK3 ITGAL ITM2C JAK3 KIF17 KLF2 KLHL5 KLRK1 LACC1 LGALS3 LGALS3BP LILRB1 LILRB4 LILRB5 LTA4H LTB LYN MAF MAP1LC3C MCOLN2 MEF2C MMP14 MMP19 MMP2 MMP25 MMP9 MNDA MPEG1 MRAS MSC MSR1 NCEH1 NCF1 NCF2 NELL2 NFE2L2 NFKB1 NFKB2 NFKBIA NFKBIE NFKBIZ NINJ1 NLRP3 NOTCH1 NPC2 NR1H3 NRG1 OASL OPTN OSGIN1 PDXK PEA15 PECAM1 PEG3 PHLDA1 PKM PLA2G4C PLA2G7 PLAU PLAUR PLD4 PLXNA1 PMEPA1 PPIF PRDX1 PRKCD PRUNE2 PTAFR PTPRE PYGL RAB20 RAP2B RASAL1 RASSF4 RB1 RELB RHBDF2 RNASE1 RNASE6 RNF144B RXRA S100A12 S100A4 S100A8 S100A9 S100Z S1PR1 SCAMP5 SELENOP SELPLG SEMA4A SEMA6B SERPING1 SIGLEC1 SIGLEC10 SIGLEC6 SLAMF7 SLAMF8 SLC15A3 SLC30A1 SLC7A11 SLCO4C1 SMAD3 SMAD6 SPHK1 SPI1 SPPL2A SPRED1 SQSTM1 SRC SRPK2 STEAP3 STEAP4 TAFA4 TFEB TFRC THBS1 TIFAB TIPE1 TLR4 TLR7 TMEM176A TMEM176B TMT1A TNFAIP3 TNFRSF21 TNFRSF25 TNFRSF4 TNFRSF9 TNFSF10 TNIP1 TNIP3 TNS3 TRAF1 TRAF2 TRAF3 TRIP10 TRPM2 TXNIP VSIG4 VSIR ZBTB25 ZC3H12A ZC3H12D ZFP36 ZNF683

Column: Table4.xlsx-Sheet1-Gene_ID
Genes (272): A2M ABHD12 ADAM28 ADAM8 ADAP2 ADGRE5 ADM AKNA AKT3 ALPK1 AMPD3 ANXA2 AOX1 APLP2 APOBEC3C APOC1 APOE APP ARRDC4 ASAH1 ATP6AP1 ATP6V0A1 BCL3 BIRC6 BRI3 C1QTNF6 C3 C5AR1 C5AR2 CAPG CARD9 CCDC88B CCL13 CCL18 CCL19 CCL2 CCL24 CCL5 CCL7 CCL8 CCR1 CCR5 CD2 CD300A CD300LB CD300LF CD38 CD59 CD69 CD7 CD81 CDA CEBPA CEBPB CHI3L1 CLDN23 CLEC10A CLEC4A CLEC5A CLEC7A COLEC12 COXFA4L3 CSF1R CST7 CSTB CTSB CTSL CTSS CTSW CX3CR1 CXCL1 CXCL10 CXCL13 CXCL16 CXCL3 CXCL5 CXCL8 CYBB DAB2 DBN1 DCSTAMP DTX1 DTX4 DUSP6 EBI3 EGLN2 EGR1 ELL2 EREG FAM20C FAS FCGRT FCMR FGR FOS FSCN1 FTL FUCA1 G6PD GADD45G GBP5 GLA GM2A GNAI3 GNLY GPR34 GSDME GSN GSR GZMA GZMB GZMM H2BC21 HBEGF HEBP1 HIF1A HSPA1A IER2 IFITM1 IFITM2 IFNAR1 IFNGR1 IGF2R IGSF6 IL12RB1 IL18 IL18R1 IL18RAP IL1A IL1B IL1RN IL3RA IRF5 ITGAX ITGB2 JCHAIN JUNB KCNN4 KCTD7 KIT KLRD1 LACC1 LAG3 LAMP2 LAMP3 LAT2 LGALS2 LGALS3 LGMN LILRB1 LILRB2 LRP5 LTA LTA4H LYN LYST MCOLN1 MERTK MITF MMP19 MMP2 MMP7 MMP9 MPEG1 MPP1 MRAS MRC1 MS4A7 NAGK NCEH1 NCF2 NCOA4 NEDD9 NFKB2 NIBAN2 NINJ1 NKG7 NLRC3 NPC2 NRG1 NRP1 NRROS NUPR1 P2RY6 PDPN PDXK PIK3AP1 PIK3C2B PIM2 PLA2G7 PLAU PLAUR PLD3 PMAIP1 PMEPA1 PPP1R15A PRAM1 PRDX1 PRF1 PRMT1 PSD4 PSMB8 PSME1 PSME2 PTAFR PTGR1 PTPN12 PTPRE PWWP3A PYGL RAB1A RAB20 RAB31 RAB7B RAC2 RASAL1 RASAL2 RELB RGS1 RILP RIT1 RNASE1 RNF130 RNF135 RUFY4 RUNX3 RXRA S1PR1 SCARB2 SDCBP SEMA4C SEMA6B SERPINB2 SGK1 SH2D2A SIGLEC15 SIT1 SLAMF1 SLAMF8 SLC11A1 SLC15A3 SLC29A3 SLC7A11 SOCS1 SOCS2 SOCS3 SPP1 SPRED1 SQSTM1 SREBF1 ST3GAL1 STAB1 TAP1 TDP2 THBS1 TIFA TIMP2 TIPE3 TLR5 TMBIM1 TNFSF10 TNIP3 TNS3 TOM1 UNC119 UNC93B1 VAT1 VDR VNN1 YARS1 ZFAT ZMIZ1
